Paper: PMC3698933
Gene lists read by software from the paper's tables and supplementary files (Rummagene). Names were converted to human gene symbols, whatever the organism studied; row order is not kept.

Column: evt090.nxml--Gene
Caption: frequent tree topology for mitochondrial genes was that linking P. appalachiensis and P. glaucus (**table 3**)  Tree Topologies of Mitochondrial ClustersTopological Structure12s16sATP6COICOIICOIIIcytBND1ND2ND3ND4ND4LND5ND6
Genes (11): MT-ATP6 MT-CO1 MT-CO2 MT-CO3 MT-ND1 MT-ND2 MT-ND3 MT-ND4 MT-ND4L MT-ND5 MT-ND6
